Paper: PMC3178303
Gene lists read by software from the paper's tables and supplementary files (Rummagene). Names were converted to human gene symbols, whatever the organism studied; row order is not kept.

Column: 2645.nxml--Candidate_gene_region_SNP
Genes (22): BACH2, CD226, CLEC16A, CTLA4, CTRB2, ERBB3, FCRL3, GAD2, GLIS3, GSDMB, IFIH1, IL2, IL27, IL2RA, INS, PTPN2, PTPN22, RNLS, SH2B3, STAT4, TCF7L2, UBASH3A
